Source: Rummagene, which extracts columns of genes from supplementary tables. Genes are given as human symbols even where the study used another organism, and not in the table's order.

Genes (7): CCL3, CD274, CMTM4, PTPN11, SMAD7, SPP1, VCAM1
Column: v1.xml-Table_2-Target

Paper: PMC13736037
